Paper: PMC11114239
Source: Rummagene, which extracts columns of genes from supplementary tables. Genes are given as human symbols even where the study used another organism, and not in the table's order.

Column: ap-25-1-9.nxml-Table_1-Associated_Genes
Genes (11): ANK3 ATP2B2 FGF1 GFRA2 INPP4B OPCML PPP1R1B PSAP SLIT3 ZBTB20 ZNF365
